Paper: PMC10167361
Source: Rummagene, which extracts columns of genes from supplementary tables. Genes are given as human symbols even where the study used another organism, and not in the table's order.

Column: 41467_2023_Article_38279.nxml--Gene
Caption: ratio test. A summary of our findings for all genes analyzed, with exception of PIK**3**  Mendelian randomization analysis (Variants → eQTL → DISH)RUNX2IL11GDF5NOGROR2CHRDL2CCDC91UQCC1
Genes (8): NOG, IL11, CCDC91, CHRDL2, GDF5, ROR2, UQCC1, RUNX2
